Paper: PMC6756062
Source: Rummagene, which extracts columns of genes from supplementary tables. Genes are given as human symbols even where the study used another organism, and not in the table's order.

Column: 41375_2018_321_MOESM1_ESM.docx-3-Nearby_Gene
Caption: In the discovery set of CML patients (n = 20**1**)  Supplementary Information
Genes (79): GJA5, SERPINA9, COL11A1, RAB4A, RYK, FNDC3A, CIB3, CAPN5, PPP2R2A, PON3, OLAH, RPF1, KLF6, NRF1, B3GAT1, ACP3, WTAP, CDH13, CTBS, MGMT, LMCD1, NCAM1, KCNK18, SMYD2, PTGER4, ALDH3B1, SPRED1, DSCAML1, NINJ2, NGF, TMCO1, SERPINA11, LARS2, NPM1, FRMD3, PPARGC1B, BNIP3L, PIK3R1, VRK1, RMDN2, SACS, SLC41A2, MECOM, EYS, BPI, NPL, TOMM20, TMEM131L, ANKRD34C, ARHGAP26, SLCO2B1, CABP5, AGAP1, ARHGAP21, CLNK, SEMA5A, SLC18A2, PLXNA2, LRRC4C, SHISA6, PRR16, CDK18, SUSD1, GNG5, C17orf67, CDH8, UBE2E3, KCNH8, PRMT6, ASB3, ZBTB40, SOX5, CSMD1, GCOM1, UBE2H, B3GNT6, THSD7A, MSTN, ZNF804B

Column: 41375_2018_321_MOESM1_ESM.docx-4-Nearby_Gene
Caption: In the discovery set of CML patients (n = 20**1**)  Supplementary Information
Genes (75): XKR6, CDH11, DYNLRB2, PLOD2, SMYD2, HHAT, CYP51A1, SERPINE3, PARVB, CHCHD2, SVIL, RFX3, SCLT1, PDE2A, BATF3, TNFRSF10A, ARHGAP21, OR1G1, ATPSCKMT, ST13, ARAP2, TMEM100, GAK, CDH8, DOK6, AGBL1, XKR7, NPM1, CLMB, DLGAP2, BTBD9, CDH13, OR9I1, AGAP1, GRID1, IQCJ, WWOX, FGFR2, CNTNAP5, PRKN, IYD, NRXN1, HACE1, ADIPOQ, NCK2, CCBE1, PROX1, TTLL7, PCOLCE2, GCNT2, BCAS1, NRBF2, ADGRL2, ATP2B2, NDUFV2, RNF185, PPARGC1B, HMGCLL1, PRDM14, BEST3, C8B, CPT2, ADARB2, PDILT, TMBIM6, GLT1D1, NKX2-6, IL2RA, SLCO2B1, ITPR2, GABRB3, MGMT, PLCE1, NKX3-1, TMEM132C
